Source: Rummagene, which extracts columns of genes from supplementary tables. Genes are given as human symbols even where the study used another organism, and not in the table's order.

Genes (99): AMPD3, ANO1, ART5, ASB4, ATP10A, AXL, BEGAIN, BLCAP, CALCR, CASD1, CD81, CDKN1C, CMKLR2, CNTN3, COBL, COMMD1, COPG2, CPA4, DCN, DDC, DHCR7, DIO3, DIRAS3, DLGAP2, DLK1, DLX5, DNMT1, DRD1, ELOA, FBXO40, GATM, GDAP1L1, GLIS3, GNAS, GRB10, HM13, HTR2A, HTRA3, IGF2, IGF2R, INPP5F, JADE1, KCNK9, KCNQ1, KLF14, L3MBTL1, LIN28B, LRRTM1, MAGEL2, MAGI2, MEST, MKRN3, MST1R, NAA60, NAP1L4, NAP1L5, NDN, NNAT, NTM, OSBPL5, PDE10A, PDE4D, PEG10, PEG3, PHACTR2, PHLDA2, PLAGL1, PON2, PON3, PPP1R9A, QPCT, RASGRF1, RB1, RBP5, RTL1, SCIN, SFMBT2, SGCE, SGK2, SLC22A2, SLC22A3, SLC38A4, SLC67A1, SNRPN, TBC1D12, TFPI2, TH, TP73, TRAPPC9, TSPAN32, TSSC4, UBE3A, WIF1, WT1, ZC3H12C, ZFAT, ZFP64, ZNF215, ZNF331
Column: 12864_2018_4818_MOESM2_ESM.xls-CHEN_imprinted_gene_list-105_Imprinted_genes_Chen_et_al_PNAS_2015
Caption: The methylation status at six imprinted gene DMRs (SNRPN, PLAGL1, PEG10, IGF**2**)  Comparison of differentially methylated genes with previously published imprinted genes. (XLS 28 kb)

Genes (5): DDC, DHCR7, ELOA, SFMBT2, TRAPPC9
Column: 12864_2018_4818_MOESM2_ESM.xls-CHEN_imprinted_gene_list-Overlap_with_gene_body_differentially_methylated_loci_EDMA_platform
Caption: The methylation status at six imprinted gene DMRs (SNRPN, PLAGL1, PEG10, IGF**2**)  Comparison of differentially methylated genes with previously published imprinted genes. (XLS 28 kb)

Genes (1116): AADAC, AAMDC, AARSD1, ABCA1, ABCB7, ABCC6, ABCD2, ABHD5, ABI2, ABL1, ACAD10, ACAD9, ACADM, ACKR3, ACMSD, ACTN1, ADAM10, ADAM12, ADAMDEC1, ADAMTS18, ADAMTS19, ADAMTS20, ADGRF1, ADGRG1, ADGRL2, ADGRL4, ADK, ADPGK, ADRA1B, ADRB2, AEBP2, AGFG1, AGFG2, AGPAT4, AGR3, AHCYL2, AICDA, AIMP1, AK8, AKAP4, AKAP8, AKIRIN1, ALG6, ALPK2, ALPL, AMPD1, ANAPC13, ANKRD50, ANKRD9, ANXA1, ANXA10, ANXA2, AP1AR, APBB1IP, APOLD1, AREL1, ARFGEF1, ARHGAP18, ARHGAP26, ARHGAP32, ARHGEF12, ARL15, ARL4C, ARMC6, ARMCX2, ARSL, ASB6, ATF2, ATL1, ATM, ATP10D, ATP1B3, ATP6AP2, ATP6V0A4, ATP6V0E1, ATP8A2, ATP8B1, ATP9B, AURKC, AXIN2, AZI2, B2M, BASP1, BAZ2B, BBS9, BBX, BCAR1, BCAS1, BCAT1, BCHE, BCKDHB, BCL2, BCOR, BDNF, BFAR, BIRC3, BIRC6, BLCAP, BNIP1, BORCS5, BPI, BRD3, BRD7, BRDT, BTBD1, BTBD9, BTF3L4, BTG1, C1QL3, C1QTNF7, CA1, CAAP1, CACNA1D, CACNA2D3, CACNG3, CADM1, CALB2, CALCB, CALCOCO2, CALN1, CAMK2A, CANX, CAPN3, CAPN5, CARHSP1, CARS2, CAVIN4, CBLB, CCDC141, CCDC149, CCDC50, CCDC59, CCDC70, CCDC85A, CCDC91, CCKAR, CCR3, CCR9, CD180, CD274, CD300A, CD33, CDC42EP4, CDC42SE2, CDCA7L, CDH1, CDH13, CDH18, CDH5, CDH7, CDH8, CDK14, CDK5R1, CDK6, CDKL4, CDKN1B, CELF2, CELF3, CENPM, CENPP, CERS6, CES4A, CFAP45, CHD1, CHD9, CHL1, CHN2, CHRM3, CHRNA7, CHST7, CLASP1, CLCN3, CLIC4, CLINT1, CLK4, CLN8, CLTRN, CMKLR2, CMTM5, CNDP2, CNIH3, CNNM1, CNNM2, CNOT1, CNOT9, CNTLN, CNTN5, CNTNAP4, COA6, COG7, COL11A1, COL17A1, COL4A1, COLGALT2, COPZ2, CORO1C, COX15, COXFA4, CP, CPOX, CPPED1, CPS1, CRAT, CREBL2, CRELD2, CRISPLD1, CRYBA4, CRYL1, CRYZL1, CSE1L, CSGALNACT1, CSMD3, CTCF, CTNNA2, CTNND1, CUL1, CWF19L1, CXADR, CXCL12, CXCL8, CXXC1, CYB5R1, CYLC1, CYLD, CYP17A1, CYP1B1, CYP46A1, CYRIA, CYSTM1, D2HGDH, DAD1, DAG1, DAPK1, DCAF12, DCAF16, DCTN1, DDC, DDX10, DDX3X, DDX47, DEF6, DENND1A, DENR, DEPTOR, DET1, DEXI, DHCR7, DHODH, DHX15, DHX30, DHX35, DHX57, DIABLO, DIAPH2, DIP2B, DISP1, DKK2, DLGAP1, DNAH3, DNAI3, DNAJC2, DNM1L, DNM3, DOCK10, DOCK11, DOK5, DPP10, DPP6, DPPA4, DPYS, DRC8, DSE, DSG3, DTNA, DTNB, DTNBP1, DTWD1, DTWD2, DUSP23, DUSP29, DUSP4, DYM, DZIP1, E2F6, EAF1, EBF1, EBI3, EDEM3, EDNRA, EED, EEF2KMT, EFNA4, EFNA5, EGFLAM, EIF4A3, ELK4, ELL2, ELMO1, ELN, ELOA, ENKUR, ENTPD4, EPB41, EPB42, EPHA1, EPHA3, EPHX3, ERCC4, ERCC6L, ERP27, ETAA1, ETS2, ETV3L, EXOC6B, EXOSC3, FAM120A, FAM168A, FAM229B, FANCD2, FANCL, FARP1, FASLG, FAT1, FAT3, FBH1, FBXL20, FBXL3, FBXO15, FEM1A, FEN1, FGF13, FGF14, FGF20, FGGY, FILIP1, FKBP14, FMNL2, FNDC3B, FOXE3, FOXN3, FOXP1, FRMD5, FRY, FSCB, FTMT, FUBP3, FUNDC1, FURIN, FUT9, FYTTD1, FZD10, G6PC3, GAB3, GABRA2, GABRB2, GABRG2, GAD2, GALK2, GALNT17, GALNT5, GALNTL5, GALNTL6, GAN, GAP43, GATA3, GATA4, GATB, GBA3, GBE1, GC, GCNT1, GDF6, GFRA1, GJA1, GJA5, GK, GK2, GLRA1, GLRX3, GMPS, GNAQ, GNAT3, GNB1, GNE, GNG2, GNPTG, GOLGA1, GOPC, GOT2, GPC6, GPD1L, GPD2, GPR107, GPR180, GRB14, GRIA3, GRIK1, GRM3, GRM7, GSDMC, GSDME, GTPBP8, GUCY1A2, GXYLT1, H1-3, H2BC15, HACE1, HAPLN1, HAS2, HAUS8, HCCS, HCN1, HDAC8, HDHD5, HEATR3, HEBP1, HERC2, HERC3, HIF1AN, HINT3, HIPK3, HNF4G, HNMT, HNRNPC, HNRNPF, HNRNPM, HOXB1, HRH1, HS3ST1, HS3ST2, HSFY2, HSPA12B, HSPA9, HSPB6, ICOS, IDH3A, IER5L, IL10, IL17RB, IL33R, ILDR2, IMMP2L, IMPG1, INPP5E, INSL6, INTS10, INTU, ISL1, ITGB3, ITGB5, ITGB8, ITGBL1, ITM2B, IYD, JADE1, JAG1, JAK1, KALRN, KCMF1, KCNA4, KCNB1, KCND1, KCNG1, KCNH1, KCNIP4, KCNJ3, KCNK17, KCNK2, KCNMA1, KCNMB2, KCNN2, KCNQ3, KCTD10, KCTD16, KCTD19, KCTD20, KDM6A, KIF3A, KIF3B, KIR3DS1, KIRREL3, KL, KLC1, KLF12, KLF3, KLF7, KLHL1, KLHL29, KLHL31, KLK6, KMT2E, KRT5, KTN1, KYNU, LACC1, LACTB2, LAPTM4A, LARGE1, LARP4B, LCORL, LEMD2, LGALSL, LGI1, LGR5, LHFPL6, LIG1, LIMCH1, LIPT1, LLPH, LMOD1, LOXL4, LPO, LPP, LRATD2, LRFN5, LRIG3, LRP4, LRRC30, LRRC8E, LRRIQ3, LRRK1, LRRN2, MACF1, MACROD2, MAGEB16, MALL, MAML2, MAN1A2, MAN2A1, MANEA, MAOA, MAOB, MAP1LC3B, MAP2, MAP2K6, MAP3K1, MAP3K7, MAP3K9, MAP4K3, MAPDA, MAPK8, MAPRE2, MAPT, MARCKS, MAT2B, MATN2, MBNL1, MBOAT1, MBP, MC2R, MED10, MED13L, MED30, MED4, MEF2C, MEIS1, MEIS2, MELTF, MEOX2, MERTK, METTL9, MFRP, MGAT4A, MGAT4C, MGAT5, MIMS2, MIS18BP1, MLANA, MLLT3, MLN, MMAB, MMACHC, MMP1, MMS22L, MNT, MOB1A, MOSPD1, MPC2, MROH1, MRPL1, MRPL22, MRPL33, MRPS10, MRPS17, MRPS26, MRTFB, MSANTD3, MSH6, MSRA, MSRB2, MTBP, MTMR2, MTMR3, MTMR4, MTSS1, MXD1, MYADML2, MYL2, MYLIP, MYO19, MYOM2, NAA30, NABP1, NAMPT, NAP1L1, NARS2, NCAPD3, NCEH1, NCOA1, NDUFAF6, NEDD1, NEDD9, NEUROD6, NFE2L3, NFIB, NFKBIZ, NFU1, NGEF, NGLY1, NHEJ1, NHSL1, NID1, NID2, NINJ2, NKX2-2, NLRP3, NME7, NMU, NNT, NODAL, NOL9, NOP58, NOS1AP, NOVA1, NOVA2, NPEPPS, NPTN, NPY2R, NR2E3, NR2F1, NRBP1, NRG3, NRSN1, NRXN1, NSD3, NT5C1B, NT5E, NTN4, NTNG1, NTRK3, NUBPL, NUDT12, NUP160, NXPH1, OAT, OBI1, OCIAD1, OCRL, OGT, OLA1, OLFM2, OLFML1, OMA1, OOSP1, OPCML, OPTN, ORAI2, OSBPL11, OSCP1, OSMR, OSTF1, OSTM1, PABPC1, PACRG, PAGR1, PAH, PAK1, PAK5, PALD1, PAM16, PAPOLG, PARM1, PATL1, PAXIP1, PBX1, PBX3, PCCA, PCDH17, PCDH18, PCDH20, PCDH7, PCDHA13, PCP2, PCTP, PDC, PDCD11, PDCD7, PDHX, PDIA6, PDLIM5, PDZD8, PELO, PEX5, PGAP1, PGM3, PGRMC1, PHACTR3, PHF10, PHF21A, PHF3, PHGDH, PIGR, PIGW, PIK3C3, PIK3CG, PIK3R4, PIKFYVE, PIP, PIP4K2A, PJA2, PKP4, PLAC1, PLAGL1, PLCB4, PLCE1, PLCG1, PLEKHA1, PLEKHM3, PLG, PLK2, PLPP3, PLRG1, PLS3, PLVAP, PLXDC2, PNPLA4, POC5, PODN, POGK, POLE4, POLR3H, POMC, PPARGC1A, PPM1B, PPM1K, PPP1CB, PPP1R3C, PPP2R1A, PPP2R5C, PRDM6, PRKAG1, PRKAR1A, PRKCA, PRKCH, PRKCQ, PRKD3, PRKDC, PRKG2, PRKN, PRMT6, PRPF38A, PRPS1L1, PSMB5, PSMD14, PSME3IP1, PSPC1, PTGER4, PTPN12, PTPN5, PUDP, PXDC1, PXK, QKI, QPCT, QTMAN, RAB22A, RAB27A, RAB35, RAB6A, RABGAP1, RABL2B, RAD1, RAD54B, RALYL, RAN, RAP1GDS1, RAP2A, RARRES1, RASAL3, RASGRP1, RBAK, RBBP5, RBM39, RBM47, RBM5, RCN1, RDH14, RELL1, RFC3, RGCC, RGR, RHOU, RHOV, RMI1, RMND5A, RNF111, RNF121, RNF130, RNF157, RNF216, RNF7, ROBO1, RP1, RP2, RPAP2, RPL10A, RPL5, RPRD2, RPS13, RPS20, RSAD2, RTKN2, RTTN, RUBCN, RUBCNL, RUNX1T1, S100A7, S1PR3, SAFB, SAMD12, SAMD5, SAXO1, SBSPON, SCGB1A1, SCN8A, SCNM1, SCO1, SCPEP1, SCYL2, SDC2, SDHA, SDHAF3, SEC14L1, SEC22B, SEL1L3, SEMA4D, SERGEF, SERPINB9, SERPINE3, SERTAD4, SETD1A, SETDB2, SFMBT2, SGPP1, SGTA, SH3BP2, SHB, SHQ1, SIAH2, SIL1, SIPA1L2, SKAP2, SLC10A6, SLC12A2, SLC15A4, SLC17A5, SLC1A5, SLC1A6, SLC22A31, SLC25A15, SLC25A26, SLC25A27, SLC25A28, SLC25A37, SLC2A5, SLC30A10, SLC30A6, SLC33A1, SLC35A1, SLC39A11, SLC4A3, SLC6A1, SLC6A14, SLC7A3, SLC8A1, SLCO3A1, SLF1, SLIT3, SLX9, SMAD2, SMAD4, SMCHD1, SMNDC1, SMYD3, SNAP47, SNAPC1, SNAPC3, SNRPA1, SNRPD1, SNRPN, SNTA1, SNX6, SNX7, SOAT1, SOD1, SORCS1, SOX14, SOX6, SPACA1, SPAG5, SPAG9, SPAM1, SPART, SPATA19, SPATS2L, SPG21, SPN, SPO11, SPP2, SPTBN4, SPTLC1, SPTLC2, SQOR, SQSTM1, SRD5A1, SRPX, SRXN1, ST8SIA3, STAG2, STARD13, STARD3NL, STAT4, STIMATE, STK17A, STK17B, STK3, STMN4, STN1, STRBP, STS, STXBP3, SUCLG1, SULT1C3, SV2C, SWAP70, SYCP3, SYDE2, SYN3, SYNGR1, SYNPR, SYT13, TAF11, TAF1C, TAFA1, TAMALIN, TATDN3, TBC1D20, TBC1D22A, TBC1D8, TBCB, TBL1X, TBX5, TCEANC2, TCF12, TCTN1, TECRL, TENM1, TERF2IP, TFAP2A, TFAP2B, TFB1M, TFCP2L1, TFG, TFRC, TG, TGFB2, TGM5, THAP5, THBS4, THRAP3, TIMM10B, TIMM13, TLE1, TLE3, TLR4, TM9SF3, TMC6, TMCO5A, TMED3, TMEM126A, TMEM161B, TMEM17, TMEM177, TMEM185A, TMEM200C, TMEM242, TMEM254, TMEM38B, TMEM63C, TMIGD1, TMSB10, TMSB4X, TMTC4, TMX1, TNFSF11, TNFSF13B, TNP1, TNR, TPD52L1, TPK1, TPRA1, TRAPPC11, TRHR, TRIM2, TRIM33, TRIM59, TRIM9, TRIT1, TRMT10B, TRMT5, TRMT9B, TRPC5, TRPM3, TRPS1, TSC22D1, TSPAN5, TSPAN8, TSSK3, TTC27, TTI1, TTLL7, TUBB, TXNDC5, TXNDC8, TXNDC9, TYRO3, TYRP1, UACA, UBE2E2, UBE2U, UBQLN2, UBR1, UBR4, UBR5, UFL1, UMPS, UNC13C, UNC80, UNK, UPK2, USP10, USP38, VAMP7, VDR, VEGFA, VLDLR, VPS26C, VPS37D, VPS39, VRK1, VSTM2A, VTA1, WASF1, WASF3, WASL, WBP4, WDFY4, WDHD1, WDR1, WDR20, WDR33, WDR37, WDR7, WIPF1, WNT3, WRN, WWOX, XPO4, XRCC2, YWHAE, ZAP70, ZBTB33, ZBTB40, ZC3H12A, ZC3H7A, ZCCHC7, ZDHHC1, ZDHHC13, ZFAND5, ZFHX4, ZFP30, ZFP36L1, ZFP64, ZHX2, ZKSCAN2, ZNF148, ZNF205, ZNF227, ZNF263, ZNF33B, ZNF394, ZNF398, ZNF521, ZNF566, ZNF613, ZNF621, ZNF638, ZNF644, ZNF703, ZNF704, ZNF75D, ZNF804B, ZPBP, ZRANB1, ZYG11B, ZZZ3
Column: 12864_2018_4818_MOESM1_ESM.xls-2_SOV_v_AI_TE-upstreamGene
Caption: 8**1**  Full list of differentially methylated probes and their genomic coordinates. (XLS 820 kb)

Genes (1118): AADAC, AARS2, AARSD1, ABCA1, ABCA9, ABCG2, ABL1, ABLIM3, ACAD9, ACP6, ACTN1, ACVR1, ACVRL1, ADAM10, ADAM23, ADAMTS20, ADAMTS3, ADAMTS9, ADCY7, ADCYAP1R1, ADGRL2, ADGRL4, ADK, AFF1, AGFG1, AGPAT4, AHCYL2, AHR, AICDA, AIG1, AJAP1, AK8, AKIRIN2, ALCAM, ALDH1A1, ALG12, ALKBH1, ALPL, AMY2B, ANKRD46, ANKRD50, ANKRD55, ANO3, ANTXR2, ANXA10, ANXA2, ANXA3, ANXA4, APOH, APOLD1, AREL1, ARF4, ARFGEF1, ARGLU1, ARHGAP26, ARHGAP32, ARL15, ARL4C, ARMC1, ARSL, AS3MT, ASB7, ATF2, ATF7IP2, ATG4C, ATG7, ATL1, ATP10D, ATP1B3, ATP23, ATP5F1C, ATP5MC3, ATP5MF, ATP6V0E1, ATP6V1E1, ATP8A2, B2M, BARHL2, BASP1, BBX, BCAR1, BCAS1, BCKDHB, BCL2, BCOR, BDH1, BEX2, BEX5, BIRC3, BIRC6, BLK, BLOC1S6, BMI1, BMP15, BMP7, BNIP1, BNIP2, BOC, BOLA3, BORCS5, BPI, BRD3, BSND, BTBD1, BTBD9, BTF3L4, C1D, C1QTNF3, C2CD4B, C8B, CACNA1D, CACNA2D3, CADM1, CADPS, CALCOCO2, CALN1, CANX, CAPN7, CAPNS1, CAPZA3, CARS2, CBLB, CBLN4, CBR4, CCDC141, CCDC149, CCDC172, CCDC82, CCDC85A, CCDC90B, CCDC91, CCDC93, CCNG1, CCNY, CCT8, CD274, CD28, CD2BP2, CD74, CD83, CD96, CDC42, CDC42EP3, CDC7, CDCA7, CDCA7L, CDH11, CDH13, CDH8, CDK14, CDK5R1, CDK5RAP3, CDK6, CDKL4, CDKN1B, CEBPD, CELF4, CEMIP2, CENPC, CENPM, CENPP, CEP135, CERS6, CES4A, CETN3, CFAP43, CFAP45, CFTR, CHCHD6, CHCHD7, CHD9, CHDH, CHL1, CHM, CHMP4C, CHORDC1, CHRM3, CHRNA7, CHST1, CHST10, CHST7, CINP, CITED1, CKS2, CLASP1, CLCN3, CLDN10, CLIC4, CLINT1, CLNS1A, CLTRN, CLVS2, CMPK1, CMTM2, CNGA3, CNIH3, CNNM1, CNNM2, CNOT1, CNTNAP4, COG7, COL12A1, COL3A1, COL4A1, COLGALT2, COLQ, COMMD7, COP1, COPS8, CORO1C, CORO7, COTL1, COX15, COX7B2, COX7C, COXFA4, CP, CPNE3, CPPED1, CRAT, CREB1, CRP, CRYZL1, CSGALNACT1, CSMD3, CTBP2, CTNNA2, CTNNB1, CTNNBL1, CTNND1, CTXN3, CUL1, CUX2, CXADR, CXCL6, CXCR4, CYB5A, CYP1B1, CYP24A1, CYP26B1, CYP2R1, CYSTM1, DAB2, DAPK1, DAPL1, DCAF12, DCAF4, DCLK1, DCT, DDC, DDN, DDX1, DDX10, DDX27, DDX49, DEF6, DENND1A, DENND2C, DEPTOR, DGCR6, DGKE, DHCR7, DHX15, DHX57, DIAPH2, DIP2B, DISP1, DKK2, DLG3, DNAH3, DNAI3, DNAJB5, DNAJC27, DNM3, DOCK11, DOK1, DOK5, DPF1, DPP6, DPYS, DRC7, DRC8, DSG1, DSP, DSTYK, DTNB, DTNBP1, DTWD1, DYM, DYNLT3, DYRK1A, DZIP1, EBF1, EDEM3, EDN3, EEF1E1, EEF1G, EFCAB3, EFNA4, EFNA5, EFS, EIF3M, EIF4A3, ELK4, ELMO1, ELOA, EMP3, EMX2, ENKUR, EPB41L3, EPHA4, EPHX3, ERCC6, ERI1, ERICH1, ERLIN2, ESD, ETAA1, ETS1, EVL, EXOSC3, EXT1, F2RL2, FABP5, FADS2, FAM120A, FAM13A, FAM174A, FAM216B, FAM228A, FAM78B, FANCD2, FAP, FARP1, FBH1, FBXL20, FBXO8, FECH, FGF14, FGGY, FKRP, FMNL2, FOSL2, FOXE3, FOXN3, FOXP1, FREM1, FRMD5, FRMD6, FSCB, FSHB, FUBP3, FYTTD1, G6PC3, GAB3, GABRB2, GAD2, GALC, GALK2, GALNT16, GALNT6, GALNTL6, GALR1, GAP43, GATA3, GATB, GBA3, GBE1, GCLC, GCNT1, GDNF, GEM, GFI1, GFI1B, GFRA1, GHITM, GHSR, GJB6, GK, GLT1D1, GMPS, GNA14, GNAI1, GNB1, GNG2, GNPNAT1, GNPTAB, GOLGA1, GOPC, GOSR1, GPBP1, GPD1L, GPD2, GPR107, GPR137B, GPR158, GPR19, GPR37, GPR6, GPRC5C, GRB10, GREM1, GRIA3, GRIK2, GRIK3, GRIPAP1, GRM3, GRM7, GRXCR2, GSAP, GSTCD, GSTK1, GUCY1A2, GXYLT1, H2BC21, H3-3B, HACL2, HAS2, HAS3, HAUS7, HAUS8, HCN1, HEBP1, HERC2, HERC3, HEY2, HIPK2, HIPK3, HMGA1, HNF4G, HNRNPM, HRH1, HS3ST1, HS3ST2, HSD17B4, HSPA12B, HSPA9, HSPH1, HTRA1, IDH3A, IGFBPL1, IGLON5, IGSF10, IL13RA2, IL15, IL1R2, IL20RB, IL6, ILDR2, IMMP2L, INPP5D, INPP5E, INSC, INSL6, IPO5, IRAK1BP1, IRF2, IRX4, ISL1, ISOC1, IST1, ITGB1BP2, ITGB5, ITGBL1, ITM2B, IZUMO3, JAK1, JAZF1, KALRN, KBTBD6, KCNB1, KCNIP3, KCNJ2, KCNJ3, KCNK2, KCNMA1, KCNQ3, KCNS3, KCNV1, KCTD10, KCTD19, KCTD20, KCTD21, KIF18A, KIF21A, KIF3A, KLC1, KLF3, KLHL1, KLHL13, KLHL2, KLK6, KLRB1, KRT5, KRT8, KRTAP11-1, L3MBTL3, LAPTM4A, LARGE1, LARP4B, LARP6, LEMD2, LEMD3, LGR5, LHFPL6, LIFR, LILRB1, LIMCH1, LIPT1, LMBRD1, LOXL4, LPIN3, LPO, LPP, LRP4, LRRC30, LRRC71, LRRC8E, LSAMP, LSM10, LSM7, LTBP1, LYPD1, LYPLAL1, LYRM7, LZTFL1, MACF1, MACROD2, MAF1, MALL, MAML2, MAN1A1, MAN2A1, MANEA, MAOA, MAP10, MAP4K3, MAPDA, MAPT, MARK4, MATN2, MCM4, MCPH1, MDN1, MED10, MED14, MEF2C, METAP2, METTL16, MFAP3L, MFSD11, MGA, MGAT4B, MGP, MID1, MID1IP1, MIMS2, MINDY2, MIS18BP1, MLC1, MLXIP, MLXIPL, MME, MMGT1, MMP27, MNS1, MOCS1, MON1B, MPDZ, MPZL1, MRGPRX2, MRPL13, MRPL32, MRPL46, MRPS26, MRTFB, MSANTD3, MSC, MSH6, MSI2, MSR1, MSRA, MTBP, MTHFD2, MTM1, MTMR2, MTMR3, MTMR4, MTSS1, MUSK, MYC, MYCBP2, MYO19, MYO1B, MYOM2, MZT1, N4BP2L1, NAGK, NAT1, NCALD, NCAPD3, NCAPG, NCAPG2, NDN, NDP, NDUFAF4, NDUFB7, NEBL, NECAB3, NEFM, NEGR1, NEK3, NETO1, NHEJ1, NHSL1, NINJ2, NIPSNAP2, NKAIN2, NKD1, NKX3-1, NME7, NMUR2, NOL4, NONO, NOP14, NOS1AP, NOTCH4, NOX3, NPAS2, NPEPPS, NPTN, NPY, NR5A2, NRBF2, NRBP1, NRG3, NRM, NRP2, NRXN1, NSD3, NT5C1B, NT5C3A, NTMT1, NTN4, NTNG1, NUBPL, NUCKS1, NUDT14, NUDT4, NUDT7, NUF2, NUFIP1, NUP160, NXNL2, NXPH2, OAT, OBI1, OCIAD1, OCRL, OLFM2, OLFM3, OLFML1, OLFML3, ONECUT1, OOEP, OOSP1, OPCML, OPN4, OPRD1, OPRM1, ORAI2, OSBPL11, OSTN, OTUD7A, OTX1, PABPC5, PAGR1, PAIP1, PAK1, PALD1, PARD6A, PARM1, PARP16, PAXIP1, PCBP1, PCCA, PCDH8, PCDHB11, PCSK1, PDCD1, PDCD11, PDE7B, PDHA2, PDHX, PDIA6, PDZRN4, PEX11G, PEX5, PFKFB3, PGAP1, PGM3, PGRMC2, PHF10, PHF20, PHF21A, PHGDH, PHKA2, PHYHIPL, PICALM, PIGR, PIGW, PIK3CG, PIK3R4, PIN4, PIP4K2A, PITPNB, PKDCC, PKM, PLAC1, PLCB4, PLCD4, PLCE1, PLD1, PLEKHB1, PLEKHF2, PLEKHG1, PLEKHM3, PLGRKT, PLPPR1, PLVAP, PNPLA4, POFUT2, POFUT3, POLA1, POLI, POLR3H, POP1, POP4, PPARGC1A, PPP1R1A, PPP1R3C, PPP2R5C, PRAME, PRDM6, PREX2, PRF1, PRIM2, PRKAB1, PRKAR1A, PRKCA, PRKCH, PRKCQ, PRKDC, PRKG2, PRKN, PRODH2, PROK2, PROS1, PRPF38A, PSAT1, PSIP1, PSMB5, PSMC2, PSME3IP1, PTGDR, PTGES, PTGFR, PTGR3, PTGS2, PTH2R, PTPN4, PUS7, PXK, PYCR1, QKI, QPCT, QTMAN, RAB12, RAB22A, RAB27A, RAB28, RAB6A, RABGAP1, RAD21, RARRES1, RASAL3, RB1, RBFOX1, RBM19, RBM46, RBM47, RBM5, RBMXL2, RCAN1, RCC1L, RDX, REG4, REL, RGN, RHBDD1, RHBDL2, RLIM, RMND5A, RNASEH2B, RNF103, RNF121, RNF130, RNF144B, RNF157, RNF216, RNF38, RNF6, RNF7, ROCK2, ROR2, RORB, RPAP2, RPL10L, RPL39, RPLP0, RPP30, RPRD1B, RPRD2, RPS15A, RPS29, RRN3, RRP12, RSU1, RTTN, S100A8, SAFB2, SALL1, SALL2, SALL4, SAMSN1, SARAF, SBSPON, SCAP, SCD, SCNM1, SCNN1G, SCO1, SCP2, SCRN1, SCRN3, SDC2, SDHA, SDHAF3, SDR42E1, SEC11C, SEC14L1, SEC63, SELENOT, SEMA3D, SEMA6A, SENP6, SENP7, SERGEF, SERP2, SERPINB8, SERPINB9, SERPINE3, SERPINF2, SERTAD4, SETD1A, SETDB2, SF3B1, SF3B5, SFMBT2, SFRP2, SGCD, SGPP1, SH3BGRL, SH3BP4, SH3GL2, SHQ1, SI, SIL1, SIRT6, SKA1, SLC12A2, SLC14A2, SLC17A8, SLC1A4, SLC1A5, SLC22A23, SLC24A2, SLC25A15, SLC25A24, SLC25A37, SLC25A5, SLC26A7, SLC28A3, SLC30A10, SLC30A6, SLC35A1, SLC35G1, SLC39A3, SLC3A1, SLC5A11, SLC5A7, SLC6A15, SLC8A1, SLCO2A1, SLCO3A1, SLF1, SLF2, SLIT2, SLIT3, SLK, SMAD7, SMARCA1, SMARCA2, SMARCAD1, SMC4, SMCHD1, SMIM10, SMIM13, SMIM20, SMYD3, SNAP23, SNAP25, SNAP47, SNRPD2, SNX10, SNX27, SOAT1, SOD3, SOSTDC1, SOX5, SPAG5, SPAM1, SPATS2L, SPG21, SPG7, SPIN2A, SPRED1, SPRY1, SPTBN4, SPTLC1, SREK1, SRY, ST3GAL6, STAB2, STAG2, STARD13, STEAP1, STIMATE, STMN4, STRBP, STS, STX17, STX3, STXBP2, SUCLG1, SUPT7L, SV2B, SV2C, SWAP70, SYCE1, SYN3, TAB1, TAFA1, TANK, TATDN3, TBC1D1, TBC1D19, TBC1D20, TBC1D22A, TBC1D4, TBL1XR1, TBX18, TBX5, TCAF2, TCEANC2, TCF15, TCP11, TCTA, TCTN1, TDRD3, TDRD6, TENM1, TG, TGFBR2, THBD, THBS1, THSD7A, TIMM10B, TLE1, TMCO5A, TMED3, TMEFF2, TMEM125, TMEM135, TMEM163, TMEM182, TMEM213, TMEM242, TMEM253, TMEM260, TMEM270, TMEM47, TMEM63C, TMEM68, TMEM81, TMEM86A, TMPO, TMPRSS15, TMSB10, TMX3, TNFRSF21, TNFRSF25, TNFSF11, TNFSF18, TNIP2, TNK2, TNP2, TNS1, TOB1, TOE1, TOP1, TP53INP1, TRAF3, TRAPPC3, TRHR, TRIB1, TRIM2, TRIM36, TRIM45, TRIM5, TRIM9, TRIML1, TRIP12, TRIT1, TRPM3, TSC22D4, TSNAX, TSPAN5, TSPYL1, TSSK3, TTC1, TTC29, TUBE1, TUBGCP4, TULP1, TWIST1, TXNDC5, TYW3, UACA, UBE2A, UBE2E2, UBE2U, UBR1, UBR2, UBR4, UBR5, UCMA, UFL1, UNC80, UPK2, UPP1, UPP2, USP10, USP14, USP2, UST, UTP25, VAMP7, VCF1, VDR, VGLL3, VPS18, VPS39, VRK1, VRK2, VWC2L, WDFY4, WDHD1, WDR12, WDR33, WDR37, WDR7, WWOX, XPNPEP1, XPO1, XPO4, XRCC2, YWHAE, ZBTB43, ZC3H7A, ZCCHC14, ZCCHC7, ZDHHC1, ZDHHC17, ZDHHC19, ZEB2, ZFHX4, ZNF148, ZNF154, ZNF180, ZNF200, ZNF248, ZNF263, ZNF280B, ZNF304, ZNF32, ZNF322, ZNF33B, ZNF354A, ZNF383, ZNF462, ZNF521, ZNF613, ZNF677, ZNF774, ZNF777, ZYG11B, ZZZ3
Column: 12864_2018_4818_MOESM1_ESM.xls-2_SOV_v_AI_TE-downstreamGene
Caption: 8**1**  Full list of differentially methylated probes and their genomic coordinates. (XLS 820 kb)

Genes (801): AANAT, ABCA3, ABCA4, ABCC6, ABCE1, ABHD5, ABL1, ABR, ACER1, ACER2, ACMSD, ACSL6, ACTR2, ACTRT2, ACVR2B, ADAM2, ADAMDEC1, ADAMTS19, ADD1, ADGRG1, ADIPOR2, ADRA1B, ADRB1, ADRB2, ADTRP, AFAP1, AGA, AGO3, ALOX5, AMN, AMPH, AMZ2, ANAPC10, ANKH, ANKIB1, ANKRD1, ANO5, ANXA2, ANXA8L1, AOX1, AP1AR, AP1B1, AP2A2, APOA1, APOF, AQP9, AQR, ARFGAP3, ARHGAP10, ARHGEF37, ARID1A, ARMC2, ARSB, ASB1, ASPH, ASPM, ATF7IP, ATG7, ATP1A1, ATP5PO, ATP8B1, ATXN7L1, AURKC, AVPI1, AXIN2, AZIN1, B2M, B3GNT6, B3GNT8, BASP1, BAZ2B, BBS5, BCKDHB, BCL2, BLNK, BNIP1, BPNT2, BRAP, BRD3, BRDT, BRF2, BRINP3, BTC, BTF3, BTG1, BTN1A1, BUD31, C1S, CA6, CACNA1E, CACNG1, CACNG3, CALB2, CALCR, CALM1, CALN1, CAMK2A, CAMK2G, CAPN2, CARD11, CARHSP1, CARS2, CAV3, CBLB, CBLN4, CCAR1, CCDC167, CCDC92, CCL11, CCNE2, CCNH, CCR1, CD44, CDH13, CDH18, CDH7, CDKL4, CDX2, CDYL, CENATAC, CEP135, CEP20, CEP83, CERS3, CFAP43, CFAP70, CHCHD3, CHCHD6, CHD6, CHD8, CHGB, CHL1, CHST7, CIAO2A, CIAO3, CIBAR1, CIBAR2, CLASP2, CLCN3, CLIC5, CLIP1, CLMP, CLSTN2, CNGA3, CNOT1, CNTNAP4, COA6, COG3, COL1A2, COL27A1, COMTD1, COP1, COPRS, COPS8, COQ4, CPXM2, CRCT1, CREB3L2, CRELD2, CRIM1, CRISPLD2, CRLS1, CRYBA4, CSGALNACT1, CSNK1G1, CTCF, CTNNA2, CTNNBL1, CTSC, CUL2, CXCR3, CYP46A1, CYP4B1, CYRIA, DAD1, DCAF11, DCLK1, DCTD, DDHD1, DELE1, DENND5B, DEXI, DGKB, DHX35, DIABLO, DIAPH2, DLG5, DLGAP1, DMRT1, DNAJC15, DNAJC21, DNAJC5B, DOCK9, DPP10, DPP3, DPP4, DPP6, DPYSL3, DRC4, DRD3, DTNBP1, DTWD1, DTWD2, EAF1, EDNRA, EFNA5, EFR3A, ELL, ELMOD2, ELOVL6, ENC1, ENDOD1, ENPEP, EPHB1, ERBIN, ERC2, ERCC4, ERGIC3, ESX1, ESYT1, ETAA1, ETS2, EVI5L, EXOC4, EXOC6, EXOSC3, EXT2, F12, FABP5, FAM110B, FAM120B, FAM168A, FAM168B, FAM181B, FAM193B, FANCM, FARP1, FARS2, FBXW8, FCN1, FCRL1, FGF10, FGF14, FGFR1, FGFR2, FHIT, FHOD3, FLNB, FOXI2, FOXN3, FRMD4A, FRMD6, FRY, FTMT, G6PC3, GADL1, GALNT14, GALNT17, GALNT18, GALNTL5, GAN, GAP43, GAS7, GFRA1, GGT7, GIGYF2, GJA1, GLRX5, GLTP, GMDS, GNAO1, GNAQ, GNB5, GOLT1A, GON4L, GOT2, GPAM, GPD1L, GPR107, GPR180, GPX6, GRM3, GRM7, GSC, GSDMC, GSG1L, GSPT1, GSX2, GTF2H2, GTSE1, H2AC25, HAS2, HERC2, HES6, HEY2, HHIP, HIP1, HIPK3, HMCN1, HMG20B, HMGN3, HNRNPM, HOXD11, HRH1, HS6ST3, HSD17B14, HSPB1, HSPB8, HUS1, ICA1, ICOS, ID2, IDE, IER5L, IFI35, IFNG, IFT54, IFT80, IGF2BP1, IKZF1, IL13RA1, IL20RA, IMP3, INSIG1, INSM1, INTS14, INTU, IPO8, IQCK, IRF4, ITGAV, ITGB8, ITM2B, ITPRID2, IZUMO2, JCAD, JPH3, KCMF1, KCNG1, KCNIP4, KCNK2, KCTD8, KHDRBS3, KIF5B, KITLG, KLB, KLF12, KLF13, KLF7, KLHL12, KLHL25, KLHL29, LARGE1, LBP, LBX1, LBX2, LCORL, LCP1, LDLRAD3, LETM1, LGR5, LHFPL3, LIG4, LIMK2, LIMS2, LMAN1, LONRF3, LPAR1, LPP, LRAT, LRFN2, LRFN5, LRRC1, LRRC8D, LRRFIP1, LRRK1, LRRN1, LSR, LTF, MACF1, MACROD2, MAEA, MAF, MAGEF1, MAML2, MAP1LC3B, MAP2K4, MAP4K3, MAPK10, MAPK4, MAPKAP1, MAPRE2, MATN2, MBP, MC4R, MCM3, MCTP1, MDH2, MECR, MED13L, MED6, MEF2C, MEGF10, MEIS2, MERTK, MFAP5, MGAT5, MGST2, MIF, MLXIP, MMACHC, MMD, MMRN1, MMS22L, MNT, MOCS1, MPC2, MPRIP, MR1, MRPL1, MRPL15, MRPL24, MRPS10, MRPS26, MRTFB, MSANTD3, MSRB2, MTBP, MTMR2, MYC, MYF6, MYOM2, N4BP1, NAP1L1, NAT10, NBN, NCAM1, NCOR1, NDST2, NDST3, NDUFAF6, NECAP1, NEDD1, NF1, NFIA, NFKB1, NHSL1, NKAPL, NKX2-2, NKX2-8, NKX6-1, NLGN1, NOC2L, NOVA2, NPY, NPY2R, NR2E3, NR2F2, NR5A2, NRF1, NRG3, NRP2, NRSN1, NTM, NTRK2, NUAK1, NUAK2, NUDCD3, NUP160, NUP210, NUP214, NUTF2, OBI1, OGT, OLFML1, OR12D2, ORC1, OTUD5, OXR1, P2RY1, PACS1, PARN, PBX1, PCDH17, PCP2, PCP4, PCTP, PCYOX1, PDCD7, PDE11A, PDE7B, PDPN, PDRG1, PEA15, PERP, PEX11A, PFKFB2, PGAP1, PGRMC1, PHF12, PHF3, PI16, PIGK, PIGN, PIK3C3, PIK3R4, PIP4K2B, PKP2, PLD1, PLEKHA1, PLEKHD1, PLN, POLE2, POLK, POLR3A, POLR3B, POP4, POP7, POU6F2, PPFIA1, PPIP5K2, PPM1H, PPM1K, PPP1R7, PPP2R5A, PPP2R5E, PPTC7, PRDM1, PRDM5, PRDX6, PRIMPOL, PRKCB, PRKCE, PRKCH, PRKDC, PRODH, PROX1, PRR5, PSMD6, PSMF1, PTGFR, PTGIS, PTPRE, PTPRG, PUM1, PXDC1, PYGM, QKI, RAB14, RAB5A, RAB8B, RABGAP1, RAD1, RAD51B, RAD51D, RADIL, RALGPS2, RAMAC, RANBP10, RAPGEF4, RASA2, RASGRP1, RASIP1, RASSF3, RBBP5, RBBP8, RBM19, RBM4B, RBM5, RBPMS, RCN2, RDH10, RDH13, REG3A, RGS3, RHOBTB1, RILPL1, RIPK2, RLIM, RND1, RNF121, RNF128, RNF186, RNF19A, RNF216, ROR2, RP1, RPL15, RPL7L1, RPS24, RRAGC, RSAD2, S100PBP, SAE1, SAFB, SAMD12, SAMD5, SAP30L, SARDH, SAXO1, SCAF11, SCD, SCEL, SCG3, SCGB1A1, SCN8A, SCPEP1, SEC16B, SEC22B, SEH1L, SEL1L, SELP, SEPHS1, SERGEF, SERPINE2, SERPINE3, SERPINH1, SERTAD4, SF3A1, SGCD, SH2B1, SH3BP4, SHB, SHQ1, SIPA1L2, SIRPA, SIRPB1, SKIC8, SKP2, SLC11A2, SLC12A2, SLC16A7, SLC1A1, SLC22A17, SLC23A2, SLC25A28, SLC25A40, SLC25A44, SLC2A13, SLC30A5, SLC35G1, SLC48A1, SLC6A4, SLC8A1, SLF2, SLIT3, SMAD2, SMUG1, SMYD3, SNAP47, SNAPC3, SND1, SNRPE, SNRPN, SNTA1, SNW1, SOD1, SORCS1, SORCS3, SORL1, SOX6, SPAG9, SPARCL1, SPART, SPDL1, SPG7, SPMIP9, SPRY1, SPRY4, SRD5A1, SRP19, SS18L2, SSBP3, SSR1, ST3GAL5, STARD13, STAT4, STC1, STK10, STK3, STX11, STXBP1, SULF2, SUMO3, SUPT3H, SV2C, SYN3, SYNRG, SYT17, TBC1D14, TBC1D5, TBL1X, TBL2, TDP1, TECRL, TENM1, TEX2, TEX261, TEX29, TFB1M, TG, TGFB1I1, TGS1, THAP4, THAP5, THAP8, TIMM10, TKTL1, TLE1, TLE3, TLE5, TLR4, TM2D3, TM9SF3, TM9SF4, TMC6, TMCC1, TMEM126A, TMEM200C, TMEM220, TMEM237, TMEM242, TMEM38B, TMOD1, TMOD3, TMSB4X, TNN, TNS1, TOMM7, TPK1, TRAPPC9, TRIM33, TRIO, TRIP12, TRMT9B, TRPV6, TSN, TSPAN12, TSPAN15, TSR1, TTI2, TUBB, TUBGCP3, TUT7, TWIST2, TXNDC9, TYRP1, UBE2U, UBE3A, UBE3C, UBR4, UCHL3, UHRF1, UNK, URB1, USP42, USP44, USP6NL, UTP14A, UTP6, VAMP8, VPS41, VPS53, VRK1, VSX1, VTA1, WASF3, WDR1, WDR7, WNT2B, WNT5A, XBP1, XCL1, XPR1, YBEY, YEATS2, ZBTB21, ZCCHC17, ZDHHC1, ZDHHC21, ZDHHC5, ZFAND5, ZFP64, ZNF205, ZNF263, ZNF274, ZNF277, ZNF394, ZNF608, ZNF629, ZNF674, ZNF704, ZNF75D, ZNF771, ZNF804B, ZNRF2, ZPBP, ZRANB1, ZSCAN10, ZSCAN16, ZWILCH
Column: 12864_2018_4818_MOESM1_ESM.xls-3_SOV_v_AI_TP-upstreamGene
Caption: 8**1**  Full list of differentially methylated probes and their genomic coordinates. (XLS 820 kb)

Paper: PMC5987443 (part 1 of 2)
